Source: Rummagene, which extracts columns of genes from supplementary tables. Genes are given as human symbols even where the study used another organism, and not in the table's order.

Genes (18): BIRC5 BRD4 CHRM1 DDIT3 DTX3 EGFR FLT1 IL2RA IMPDH1 ITK LRP1 PDGFRB PPAT PTPRZ1 RET STAC3 TP53 TUBA1C
Column: MCS004853Cra.nxml--Gene
Caption: is provided in Figure 2B. A table of relevant genomic variations is provided in **Table 1**  Genomic variants of interestBIRC5BRD4CHRM1EGFRFLT1IL2RAIMPDH1ITKLRP1PPATSTAC3TUBA1CDDIT3DTX3PDGFRBPTPRZ1RETTP53

Genes (39): APP BIRC5 BRD4 CDK4 CHRM1 CTSD DAPK1 DCP1B DDIT3 DTX3 EEF1A1 EEF2 EGFR EIF2AK1 FGFR4 FLT1 HDAC7 IGF2 IL2RA IMPDH1 ITK LRP1 MYC MYCN NDUFS5 P4HB PARP1 PDGFRB PPAT PPIA PSMB4 PTPRZ1 RET STAC3 TP53 TUBA1A TUBA1B TUBA1C TUBB
Column: supp_mcs.a004853_Supplemental_Table1.xlsx-Sheet1-High_Interest_Genes
Caption: Supplemental Material

Paper: PMC7304354
